Paper: PMC5697362
Source: Rummagene, which extracts columns of genes from supplementary tables. Genes are given as human symbols even where the study used another organism, and not in the table's order.

Column: 12912_2017_256_MOESM1_ESM.docx-1-S29
Genes (16): PSMD1, RPS25, RPS28, RPS5, RPS16, RPS27, RPS13, RPS18, RPS15, RPS19, RPS24, RPS20, RPS26, RPS23, RPS21, RPS17
